Source: Rummagene, which extracts columns of genes from supplementary tables. Genes are given as human symbols even where the study used another organism, and not in the table's order.

Genes (18): IL17D, CSF3, IL5, IL33, MIF, IL17F, CCL17, CHI3L1, IL17A, CCL27, TPO, CSF1, IL16, IL27, CCL2, IL21, EPO, IL2
Column: painreports-7-e1042.nxml--Variables
Caption: 0.03 were multivariately correlated with an FIQ score in obese patients with FM (Table **5**)  Proteins correlated with Fibromyalgia Impact Questionnaire in obese patients with fibromyalgia (left columns)Median (min–max)IL12p70IFNα2aIL2IL5EPOIL21TNFβGCSFIL17ATARCYKL40MIFIL16IL29IFNL1MCSFCTACKMCP2I309IP10MCP4TPOIL17DIL33FractalkineIL27IL17FMCP1MIP1β

Paper: PMC9534367
